Paper: PMC12905587 (part 1 of 3)
Source: Rummagene, which extracts columns of genes from supplementary tables. Genes are given as human symbols even where the study used another organism, and not in the table's order.

Column: ijbsv22p1807s2.xlsx-Table_S2-Unnamed_1
Genes (23): CA9 CCL2 CD28 COL1A1 CSF2 CXCL8 CXCL9 FN1 HLA-A HLA-DRA IDO1 IFNG IL10 IL4 MKI67 NKG7 NOS2 NOS3 PDCD1 SNAI1 TBX21 TNF VEGFA

Column: ijbsv22p1807s2.xlsx-Table_S2-Unnamed_2
Genes (25): ARG1 CCL7 CD160 CD274 CD40 COL1A1 COL1A2 CSF3 CXCL1 CXCL10 ESCO2 GZMA HLA-B HLA-DRB1 IFNB1 IL2 IL5 ITK KDR MMP9 MRC1 SNAI2 TGFB1 TNF VEGFB

Column: ijbsv22p1807s2.xlsx-Table_S2-Unnamed_3
Genes (25): CCL8 CD244 CD3D CD40LG CETN3 COL1A2 COL5A1 CTLA4 CXCL11 CXCL12 CXCL2 FLT1 GZMB HLA-C HLA-DMA IFNA2 IL10 IL13 IL1B MMP2 MSR1 TGFB2 TNFRSF4 TWIST1 VEGFC

Column: ijbsv22p1807s2.xlsx-Table_S2-Unnamed_4
Genes (25): ACTA2 B2M CCL26 CCL3 CD163 CD3E CDK2 COL4A1 CX3CL1 CXCL5 CYBB HLA-DPA1 ICOS IL10 IL21 LAG3 MMP1 NCR1 PDGFC PRF1 SOCS3 TGFB3 TWIST2 VCAM1 XCL1

Column: ijbsv22p1807s2.xlsx-Table_S2-Unnamed_5
Genes (25): CCL11 CCL3 CCND1 CCR2 CD3G CMKLR1 COL3A1 CSF1R CXCL8 FGF2 GATA3 GZMK HLA-DPB1 IL22 IL6 KLRC2 MMP3 PDCD1LG2 PTGS2 TAP1 TBX21 TNFRSF9 TNFSF10 VWF ZEB1

Column: ijbsv22p1807s2.xlsx-Table_S2-Unnamed_6
Genes (24): BTLA CCL4 CCNE1 CCR4 CD27 CDH5 CXCL8 CXCR2 FAP HLA-DMB IL21 IL4I1 IRF5 KITLG KLRK1 MIF MMP12 NCOR2 STAT4 TAP2 VTN XCR1 ZAP70 ZEB2

Column: ijbsv22p1807s2.xlsx-Table_S2-Unnamed_7
Genes (21): AURKA CD226 CD80 CDH2 CSF1R CX3CR1 CXCL5 CXCR1 FLT1 GNLY HAVCR2 HLA-DQB1 IL12A IL12RB2 IL6 LGALS7 LRP1 MMP7 MMRN1 SIGLEC1 TAPBP

Column: ijbsv22p1807s2.xlsx-Table_S2-Unnamed_8
Genes (17): AURKB CCL5 CD248 CD68 CD86 CSF1 CSF1R CXCR2 ENG FASLG GZMH HLA-DQA1 IL12B LGALS9 MMP11 PGF TIGIT

Column: ijbsv22p1807s2.xlsx-Table_S2-Unnamed_9
Genes (16): CCR3 CD28 CD40LG CIITA CLEC14A COL6A1 CSF2RA CXCL5 CXCR3 E2F1 GNLY IL23A LAMA3 PLOD2 TBX21 VSIR

Column: ijbsv22p1807s2.xlsx-Table_S2-Unnamed_10
Genes (12): ADAMTS4 CD5 CD83 COL6A2 CSF3R EOMES IFNG KDR LAMB3 MMRN2 MYBL2 VSIR

Column: ijbsv22p1807s2.xlsx-Table_S2-Unnamed_11
Genes (10): ADAMTS5 ANGPT1 BUB1 CD8A COL6A3 CXCR4 KIR2DL4 LAMC2 TNFSF4 TRAT1

Column: ijbsv22p1807s2.xlsx-Table_S2-Unnamed_12
Genes (10): ANGPT2 CD8B CXCL12 EOMES ICOSLG IL6R JCHAIN LOX PLK1 TNC

Column: ijbsv22p1807s2.xlsx-Table_S2-Unnamed_13
Genes (8): CCNB1 CD79A CXCR2 ELN FBLN1 GZMB TEK TNFSF9

Column: ijbsv22p1807s2.xlsx-Table_S2-Unnamed_14
Genes (8): CCL15 CD70 COL5A1 FCRL5 FGFBP2 LUM MCM2 VWF

Column: ijbsv22p1807s2.xlsx-Table_S2-Unnamed_15
Genes (7): CDH5 COL11A1 CSF1 KLRF1 MCM6 MFAP5 MZB1

Column: ijbsv22p1807s2.xlsx-Table_S3-Unnamed_1
Genes (593): ABCA13 ABCC2 ABCC8 ABCG2 ACER2 ACKR1 ACKR5 ACO2 ACTA2 ACTN1 ACVRL1 ADAMTS1 ADAMTS13 ADAMTS5 ADAMTSL4 ADCY1 ADGRF5 ADGRG1 ADGRL4 ADIRF ADM ADORA2A AGXT2 AIF1L AJUBA AK4 AKAP12 ALPL AMOTL2 ANGPT2 ANGPTL2 AOAH AP1S3 APELA APLN APLNR APOE APOLD1 AQP1 AQP2 AQP3 AQP4 AQP6 AQP7 ARAP3 ARC ARHGAP24 ARHGEF15 ARID5A ARID5B ARVCF ASIC1 ASIC3 ASL ASS1 ATP5MK ATP6V0D2 ATP6V1B1 ATP6V1C2 ATP6V1G3 AVPR1A AVPR2 BCAM BDP1 BIRC2 BMP2 BMX BTNL9 C1QTNF1 C7 CACNG5 CALB1 CALCRL CALD1 CARD10 CASZ1 CAV1 CAVIN2 CBS CCL14 CCL19 CCL23 CCN2 CCR7 CD2AP CD300LG CD34 CD36 CD40 CD46 CD55 CD80 CD82 CD9 CD93 CDC42BPB CDH13 CDH16 CDH5 CDH6 CDKN1C CDO1 CELSR2 CHST1 CITED1 CLCNKA CLCNKB CLDN10 CLDN16 CLDN19 CLDN2 CLDN4 CLDN5 CLDN8 CLEC14A CLEC1B CLEC4G CLIC4 CLIC5 CLTRN CNN1 COL18A1 COL4A1 COL4A3 COL4A4 COL4A5 CORO2B COX4I2 COXFA4L2 CRB2 CRHBP CRYL1 CSTB CTH CTNNAL1 CTNNB1 CWH43 CXCL1 CYP1B1 CYP2E1 CYP4B1 DACH1 DEFB1 DES DKK1 DLL4 DMRT2 DNASE1L3 DOCK1 DOCK5 DPP4 DRAM1 DRD2 DYRK1A ECE1 ECM1 ECSCR EDNRB EFNB1 EGF EGFL7 EHD3 EHD4 ELK3 EMC2 EMC7 EMCN EMILIN1 EMP1 EMX1 ENC1 ENG ENPEP ENPP5 EPAS1 EPB41L5 ERG ESM1 ETF1 ETS1 EXOC3L1 EYA1 F8 FABP4 FAH FAM167B FAT1 FBP1 FCN2 FCN3 FGA FGF1 FHL2 FILIP1L FLI1 FLNA FLT1 FLT4 FN1 FOLR1 FOXC1 FOXC2 FOXD1 FOXF1 FOXF2 FOXI1 FUT9 FXYD2 FXYD4 FZD1 FZD7 G6PC1 GAP43 GATA3 GC GCDH GCLC GEM GFRA1 GFRA2 GHR GIMAP5 GJA1 GJA4 GJA5 GLYAT GNG11 GNG13 GOLIM4 GPIHBP1 GPM6A GPRC5A GPRC5B GSTA2 GSTT1 GSTZ1 HAAO HEPACAM2 HES1 HEXIM1 HEY1 HEY2 HGD HMOX2 HNF4A HOPX HOXD8 HSD11B1 HSD11B2 HSPB8 HSPG2 HYAL2 ICAM1 ICAM2 ID1 ID3 IFI27 IGF1 IGFBP7 IL1A IL1R1 IL6ST ILDR2 INMT INSRR IQGAP2 IRX2 IRX3 ITGA3 ITGA8 ITGAV ITGB3 ITGB5 JAG1 KANK1 KCNE1 KCNJ1 KCNJ11 KCNJ16 KCNJ8 KCNK3 KCNK9 KCNT1 KDR KHK KL KLHL3 KLK1 L1CAM LAMA3 LAMB2 LARP1B LATS2 LCN2 LEF1 LGALS3 LHX1 LIFR LIPG LMX1B LOX LOXL2 LRP2 LRP5 LRRC49 LRRC66 LTC4S LUC7L2 LY6S LYVE1 MADCAM1 MAFB MAGI2 MAP3K20 MAPT MCAM MEF2C MEOX1 MEOX2 MERTK MET MFSD2A MGLL MGP MIB1 MIOX MMP9 MMRN1 MMRN2 MRC1 MYF6 MYH11 MYL9 MYLK MYO1D MYO1E MYOC NAPSA NCOA2 NEBL NEK6 NHERF2 NIPSNAP2 NKAIN4 NLRP3 NME4 NOCT NOS1 NOS3 NOSTRIN NOTCH4 NOX4 NPHS1 NPHS2 NPNT NPR1 NPR3 NR3C2 NR4A2 NRGN NRP2 OGDH OGT OIT3 OPTN OSGIN1 OSR1 OXGR1 P2RY14 PALMD PARD3B PARM1 PARVB PAWR PAX2 PCDH12 PCK1 PCSK9 PDE3A PDGFB PDGFRB PDPN PDZK1 PDZK1IP1 PECAM1 PELI2 PER3 PGAM2 PHACTR1 PHOX2B PIP4K2C PKHD1 PLA2G7 PLA2R1 PLAC8 PLAU PLCE1 PLEC PLEKHH2 PLOD2 PLVAP PML PODXL POSTN PPIC PPP1R1B PRKCH PROCR PROS1 PROX1 PTGDS PTGES PTGS2 PTH1R PTN PTPRB PTPRO PVALB QKI RAB3B RAMP3 RASD1 RASGRP3 RASIP1 RBP4 RBP7 REN RGCC RGS5 RHBG RHCG RHPN1 RNASE1 RND1 RNF182 RNF186 ROBO4 ROCK1 RPRM S100A10 S100A13 SALL1 SCARF1 SCIN SCNN1A SCNN1B SCNN1G SEC23B SELE SEMA3D SEMA3E SEMA3G SEMA7A SERPINE2 SERPINF2 SFRP2 SGK1 SGMS2 SH2D4A SH3BGRL SH3RF2 SIX2 SLC11A2 SLC12A1 SLC12A3 SLC13A1 SLC13A3 SLC14A2 SLC16A7 SLC16A9 SLC17A1 SLC17A3 SLC22A1 SLC22A12 SLC22A13 SLC22A6 SLC22A7 SLC22A8 SLC23A3 SLC26A11 SLC26A4 SLC2A1 SLC2A4 SLC2A9 SLC34A1 SLC36A2 SLC38A5 SLC43A2 SLC47A1 SLC4A1 SLC4A4 SLC4A8 SLC5A1 SLC5A12 SLC5A2 SLC5A8 SLC6A18 SLC6A19 SLC7A13 SLC7A5 SLC8A1 SLC9A8 SLCO1C1 SMARCA5 SMARCD3 SMPD1 SNCG SOD3 SORD SOSTDC1 SOX18 SOX7 SPARC SPARCL1 SPNS2 SPSB1 SRGAP1 SRGN SRPX ST14 STAB1 STAB2 STC1 SULF1 SYNPO SYT7 TACSTD2 TBCK TBX1 TBX18 TCF15 TCF21 TDRD5 TEK TFF3 TFRC TGFBI TGFBR2 TH THBD THBS1 THSD1 THSD7A THY1 TIE1 TIMP3 TM4SF1 TMEM100 TMEM106A TMEM117 TMEM178A TMEM213 TMEM229A TMEM45B TMEM50B TMEM52B TNFRSF1A TNNI1 TNS1 TNS2 TOB1 TPM2 TRHDE TRIB2 TRIP4 TRPM6 TRPM7 TRPV4 TRPV5 TSC22D2 TSPAN1 TSPAN8 TTC36 UMOD UPB1 UROC1 USHBP1 VCAM1 VDR VEGFA VEGFC VIM VWA1 VWF WFDC1 WNK1 WNK4 WSB2 WT1 XDH YAP1 ZBTB8A ZFP91

Column: ijbsv22p1807s2.xlsx-Table_S5-Unnamed_1
Genes (776): A2M ABI3BP ACKR1 ACP5 ACTA2 ACTB ACTG1 ACTG2 ACTN1 ADAMTS5 ADAMTS6 ADGRF5 ADGRG1 ADGRG6 ADGRL4 ADH1B ADIRF ADM ADORA3 ADRB2 AGTRAP AIF1 AKR1C3 ALOX5AP ALS2CL ANGPT2 ANGPTL4 ANKRD22 ANXA1 ANXA2 APOBEC3A APOBEC3G APOC1 APOD APOE APOL6 AREG ARHGAP15 ARHGAP29 ARHGDIB ASPM ATF3 ATP1B1 ATP5F1A ATP5F1B ATP5F1C ATP5F1D ATP5F1E ATP5IF1 ATP5MC2 ATP5MC3 ATP5ME ATP5MG ATP5MJ ATP5MK ATP5PF ATP5PO ATP6V0C BAG3 BATF BCL2A1 BEX3 BGN BIRC3 BIRC5 BTG1 BTG2 BTNL9 C12orf75 C1QA C1QB C1QC C1R C1S C1orf162 C1orf21 C1orf54 C3 C7 CA4 CALD1 CALHM6 CAMK4 CAPG CARD16 CAVIN1 CAVIN2 CAVIN3 CCDC102B CCDC50 CCDC80 CCL2 CCL3 CCL4 CCL5 CCN1 CCN2 CCNA2 CCNB1 CCND1 CCND2 CCR7 CD160 CD163 CD1C CD1E CD2 CD24 CD247 CD27 CD36 CD37 CD38 CD3D CD3E CD4 CD40LG CD52 CD63 CD69 CD7 CD72 CD74 CD79B CD81 CD82 CD8A CD8B CD9 CD96 CDA CDC20 CDC42EP3 CDKN1A CDKN1C CEACAM1 CENPF CFP CHI3L1 CHMP1B CHPT1 CHST1 CISH CKLF CKS1B CKS2 CLDN5 CLEC10A CLEC9A CLIC3 CLIC5 CLNK CLSPN CLU CMC1 CNN1 COL14A1 COL1A1 COL1A2 COL3A1 COL4A1 COL4A3 COL6A2 COMMD3 CORO1A CORO1B COTL1 COXFA4L2 CPA3 CPE CPNE3 CPVL CRHBP CRIP1 CRTAM CRYAB CSF3R CSRNP1 CSRP1 CST3 CST7 CSTA CSTB CTHRC1 CTLA4 CTSB CTSC CTSD CTSK CTSL CTSW CTSZ CUX1 CX3CR1 CXCL10 CXCL12 CXCL13 CXCL14 CXCL2 CXCL8 CXCR6 CYB5A CYBA CYGB CYP1B1 CYTIP DAB2 DCN DDIT3 DDX17 DEPP1 DERL3 DGKH DNAJA1 DNAJA4 DNAJB1 DNASE1L3 DNPH1 DOCK6 DSTN DUSP1 DUSP2 DUSP23 DUSP4 DUSP5 ECRG4 EDN1 EDNRB EEF1A1 EEF1B2 EFEMP1 EFHD2 EGFL7 EGLN3 EGR1 EHD3 ELN ELOB EMCN EML4 ENO1 ENPP2 EREG ESM1 F13A1 FABP4 FABP5 FBLN1 FBLN2 FBLN5 FCER1A FCER1G FCER2 FCGR2B FCGR3A FCMR FCN1 FCN3 FCRL6 FGF1 FGFBP2 FGR FKBP11 FKBP2 FLNA FLT1 FLT3LG FN1 FOLR2 FOS FOSB FOXP1 FOXP3 FRZB FTH1 FTL FXYD2 FYB1 G0S2 GABARAP GADD45B GAPDH GATA2 GBP1 GBP2 GBP4 GBP5 GCHFR GJA1 GJA5 GJC1 GLUL GNAS GNLY GPIHBP1 GPNMB GPR183 GPX1 GPX3 GSN GZMA GZMB GZMH GZMK GZMM H1-0 H1-10 H1-5 H2AC6 H2AJ H2AZ1 H3-3A H3-3B H4C3 HAVCR2 HBA2 HBB HDC HERPUD1 HEXIM1 HIGD1A HILPDA HLA-DMA HLA-DPA1 HLA-DPB1 HLA-DQA1 HLA-DQA2 HLA-DQB1 HLA-DQB2 HLA-DRA HLA-DRB1 HLA-DRB5 HLA-G HMGB1 HMGB2 HMGN2 HNRNPLL HOPX HPGD HPGDS HSP90AA1 HSP90B1 HSPA1A HSPA1B HSPA5 HSPA6 HSPA8 HSPB1 HSPD1 HSPH1 HTRA1 HVCN1 ID2 IDO1 IER2 IFI44L IFI6 IFIT2 IFIT3 IFITM1 IFITM2 IFITM3 IFNG IGF1 IGF2 IGFBP3 IGFBP5 IGFBP6 IGFBP7 IGLL5 IL13RA2 IL1R2 IL2RB IL32 IL33 IL33R IL4R IL6ST IL7R INHBB INPP4B INSR IRF1 IRF4 IRF7 IRF8 ISG15 ITGA1 ITGA4 ITGB7 ITM2A ITM2C IVNS1ABP JCAD JCHAIN JUN JUNB JUND KCNE3 KCTD12 KDR KIR2DL2 KIR2DL3 KIT KLF2 KLF3 KLF4 KLF6 KLRB1 KLRC1 KLRD1 KLRF1 KLRG1 KRT18 KRT8 KRT81 KRT86 LAG3 LAMP3 LAP3 LAPTM5 LCK LDHA LDLRAP1 LEF1 LGALS1 LGALS2 LGALS3 LGALS3BP LGMN LHFPL6 LILRA4 LILRA5 LILRB2 LILRB4 LIMD2 LIPA LMAN1 LMNA LMO4 LMOD1 LOX LST1 LTB LTBP1 LTBP4 LTC4S LUC7L3 LUM LY6H LYAR LYST LYZ MAF MAFB MAL MARCKS MARCKSL1 MATK MATR3 MBNL1 MCAM MCUB MEF2C MFGE8 MKI67 MME MMP2 MRC1 MS4A1 MS4A2 MS4A4A MS4A6A MT1E MT1G MT1X MT2A MTSS1 MX1 MYDGF MYH11 MYL9 MYLK MZB1 N4BP2L2 NAAA NAP1L1 NAT8 NBEAL1 NCF1 NCOR2 NCR3 NDNF NDRG2 NFKBIA NFKBIZ NIBAN3 NID2 NKG7 NKTR NME2 NNMT NOP53 NOSIP NOTCH3 NOTCH4 NPHS2 NPNT NR2F1 NR2F2 NR4A1 NR4A3 NTN4 NUPR1 NUSAP1 OLFML3 OLR1 OXNAD1 PAG1 PARP14 PAXX PCBP2 PCLAF PCOLCE2 PDE4B PDGFD PDGFRB PDK4 PDZK1IP1 PGF PHLDA1 PHTF2 PIM1 PIM2 PKIB PLA2G7 PLA2R1 PLAAT4 PLAC8 PLAC9 PLAT PLAUR PLCG2 PLD4 PLEK PLIN2 PLOD2 PLP2 PLPP1 PLPP3 PLPP5 PLTP PLVAP PMAIP1 PMEPA1 PODXL POLR2J3 POSTN PPA1 PPDPF PPIA PPIB PPP1R14A PPP1R15A PRDX4 PRF1 PRR15 PRSS23 PRX PSME2 PTCRA PTGDS PTPRCAP PTPRG PTPRO PTTG1 PXDN RAB24 RACK1 RAPGEF3 RARRES1 RARRES2 RASD1 RASGRP3 RBP7 RFLNB RGCC RGS1 RGS13 RGS16 RGS2 RGS5 RHEX RHOB RIPOR2 RNASE1 RNASE6 RNASET2 RND3 RNF130 RNF144B RNF19A RNF213 RPN1 RRM2 RSRP1 RUNX2 S100A10 S100A11 S100A12 S100A4 S100A6 S100A8 S100A9 S100B S1PR5 SARAF SAT1 SATB1 SDF2L1 SEC11C SEC61B SEL1L SELENOH SELENOK SELENOM SELENOP SELENOS SELENOW SELL SELP SEMA3G SEPTIN11 SEPTIN2 SEPTIN4 SEPTIN7 SERINC5 SERPINA1 SERPINE1 SERPINE2 SERPINF1 SERPING1 SERTAD1 SF3B6 SGK1 SH2D1B SHANK3 SIRPG SLAMF1 SLC11A1 SLC14A1 SLC18A2 SLC20A1 SLC29A1 SLC2A3 SLC40A1 SLCO2A1 SLCO2B1 SMG1 SNAI1 SNU13 SNX3 SOCS3 SOD3 SON SORBS2 SOST SOX4 SPARCL1 SPCS1 SPCS3 SPOCK2 SPON2 SPP1 SSR3 SSR4 STAB1 STAM STAT1 STC1 STEAP4 STMN1 STXBP2 SUB1 SULF1 SYNE1 SYNE2 TAGLN TAP1 TBC1D4 TBX2 TCF4 TCF7 TCF7L2 TCL1A TENT5A TENT5C TFF3 TGFBI TGFBR2 TGFBR3 THBS1 THEMIS TIGIT TIMP1 TKT TM4SF1 TMEM14C TMEM176A TMEM176B TMEM258 TMIGD2 TMSB10 TNF TNFAIP3 TNFRSF18 TNFRSF1B TNFRSF21 TNFRSF4 TNFRSF9 TOP2A TOX TPM2 TPPP3 TPSAB1 TPSB2 TPSD1 TREM1 TREM2 TRIR TSPAN1 TSPYL2 TTC38 TTN TUBA1B TUBB TXK TXN TXNDC5 TXNIP TYMS TYROBP UBA52 UBC UBE2C UGP2 VAMP8 VCAM1 VCAN VEGFA VIM VSIR VWA1 VWA5A VWF WARS1 WDFY4 WFDC2 WIPF1 WNK1 XAF1 XBP1 XCL1 XCL2 XCR1 YBX3 YWHAH ZCCHC7 ZEB2 ZFAND2A ZFP36 ZFP36L1 ZFP36L2 ZNF331 ZNF683 ZNF90

Column: ijbsv22p1807s2.xlsx-Table_S6a-Unnamed_2
Genes (436): ABI3BP ACKR1 ACP5 ACTA2 ACTB ACTG2 ADGRF5 ADGRG1 ADGRL4 AIF1 ALOX5AP ANGPT2 ANXA1 ANXA2 APOC1 APOD APOE AREG ARHGAP29 ATF3 ATP1B1 ATP5F1B ATP5F1E ATP5MC2 ATP5MC3 ATP5MG ATP5PF ATP5PO BATF BCL2A1 BGN BIRC3 BTG1 BTG2 BTNL9 C1QA C1QB C1QC C1S C1orf21 C1orf54 C3 C7 CALHM6 CAMK4 CAPG CAVIN1 CAVIN2 CCDC102B CCDC50 CCDC80 CCL3 CCL4 CCL5 CCND2 CCR7 CD160 CD1C CD1E CD24 CD27 CD37 CD38 CD3E CD40LG CD52 CD69 CD7 CD74 CD79B CD81 CD8A CD8B CEACAM1 CENPF CFP CHI3L1 CHST1 CISH CLDN5 CLEC10A CLIC3 CLU CNN1 COL14A1 COL1A1 COL3A1 COMMD3 CORO1B COTL1 COXFA4L2 CPA3 CPE CRHBP CRIP1 CRYAB CSRP1 CST7 CSTA CTLA4 CTSC CTSD CTSK CTSW CX3CR1 CXCL10 CXCL13 CXCL14 CXCL8 CXCR6 CYB5A CYP1B1 CYTIP DAB2 DCN DDX17 DEPP1 DERL3 DGKH DNAJA1 DNAJB1 DNASE1L3 DUSP1 DUSP23 DUSP4 EGR1 EHD3 ELOB EMCN EREG ESM1 F13A1 FABP5 FBLN2 FBLN5 FCER1A FCER1G FCER2 FCGR2B FCGR3A FCMR FCN1 FCN3 FGFBP2 FGR FLT1 FLT3LG FOLR2 FOS FOSB FOXP3 FRZB FXYD2 FYB1 G0S2 GADD45B GATA2 GBP1 GBP2 GBP4 GBP5 GJA1 GJA5 GLUL GNLY GPNMB GPR183 GPX1 GPX3 GZMA GZMB GZMH GZMK GZMM H1-0 H2AC6 H2AJ H2AZ1 H3-3A H3-3B H4C3 HAVCR2 HBB HERPUD1 HEXIM1 HLA-DPA1 HLA-DQA1 HLA-DQA2 HLA-DQB1 HLA-DQB2 HLA-DRA HLA-DRB1 HLA-DRB5 HMGB2 HOPX HPGD HPGDS HSP90AA1 HSP90B1 HSPA1A HSPA1B HSPA6 HSPB1 HSPH1 IDO1 IFIT2 IFIT3 IFITM1 IFITM2 IFITM3 IFNG IGFBP3 IGFBP5 IGFBP7 IGLL5 IL13RA2 IL1R2 IL32 IL33R IL4R IL7R INPP4B INSR IRF7 IRF8 ISG15 ITGB7 ITM2C JCHAIN JUN JUNB JUND KCNE3 KCTD12 KDR KIR2DL2 KIT KLF2 KLF4 KLRB1 KLRC1 KLRD1 KLRF1 KLRG1 KRT18 KRT81 KRT86 LAG3 LAMP3 LAP3 LEF1 LGALS1 LGALS3 LGMN LHFPL6 LILRA4 LILRA5 LILRB2 LIPA LOX LST1 LTB LTBP1 LTBP4 LUM LY6H LYST LYZ MAL MARCKSL1 MKI67 MME MMP2 MRC1 MS4A2 MT1E MT1G MT1X MT2A MYDGF MYH11 MYL9 MZB1 NCF1 NCOR2 NDNF NFKBIZ NIBAN3 NKG7 NKTR NNMT NOP53 NOTCH4 NPHS2 NR2F2 NR4A1 NR4A3 OLR1 PAG1 PARP14 PCBP2 PDE4B PDGFRB PDZK1IP1 PGF PHLDA1 PKIB PLA2R1 PLAAT4 PLAC8 PLAT PLD4 PLIN2 PLOD2 PLPP1 PLPP3 PLPP5 PLTP PLVAP PMEPA1 PODXL PPA1 PPIB PPP1R14A PRDX4 PRF1 PTCRA PTGDS PTPRCAP PTTG1 RAB24 RACK1 RARRES1 RBP7 RFLNB RGCC RGS1 RGS16 RGS2 RGS5 RHOB RIPOR2 RNASE1 RNASET2 RNF213 RRM2 RSRP1 S100A10 S100A11 S100A12 S100A4 S100A8 S100A9 S1PR5 SARAF SEC11C SELENOK SELENOM SELENOP SELENOW SELL SEMA3G SEPTIN4 SEPTIN7 SERINC5 SERPINA1 SERPINE2 SERPING1 SGK1 SH2D1B SLAMF1 SLC2A3 SLC40A1 SMG1 SNX3 SOCS3 SOST SOX4 SPOCK2 SPON2 SPP1 SSR4 STAB1 STAT1 STEAP4 STMN1 STXBP2 SYNE1 SYNE2 TAGLN TBC1D4 TBX2 TCF7 TCL1A TENT5A TGFBI TGFBR2 THBS1 TIMP1 TMEM176A TMEM176B TNF TNFAIP3 TNFRSF18 TNFRSF4 TNFRSF9 TOP2A TPM2 TPSAB1 TPSB2 TREM2 TRIR TTC38 TTN TUBA1B TUBB TXN TXNIP TYMS TYROBP UBE2C VCAM1 VCAN VEGFA VWA1 WDFY4 WFDC2 XAF1 XBP1 XCL1 XCL2 ZEB2 ZFP36 ZNF331 ZNF683 ZNF90

Column: ijbsv22p1807s2.xlsx-Table_S8a-Table_S8a_List_of_gene_loadings_within_each_gene_expression_programs_that_involved_in_meta-program_1
Genes (1561): A1CF AARS1 AASDHPPT ABCA7 ABCB10 ABCB6 ABCB9 ABCC3 ABCC6 ABRACL ACAA1 ACAA2 ACAD11 ACADM ACADS ACADVL ACAT1 ACBD4 ACE2 ACMSD ACO2 ACOT13 ACOT4 ACOT7 ACP5 ACSM2A ACSM2B ACTB ACTG1 ACTN2 ACTR3 ACTR3B ACY1 ACY3 ADGRF1 ADGRG6 ADI1 ADIRF ADM ADRA2A ADSS1 ADSS2 AFAP1 AGFG1 AGMAT AGT AGXT2 AHCY AIF1L AIG1 AK2 AK4 AKR1A1 AKR1B1 AKR1B10 AKR1C1 AKR1C3 AKR7A2 AKR7A3 ALDH1A1 ALDH2 ALDH4A1 ALDH6A1 ALDH8A1 ALDH9A1 ALDOA ALDOB ALDOC ALKAL2 ALKBH7 ALPL AMACR AMN AMOTL2 ANAPC13 ANAPC5 ANG ANGPTL3 ANGPTL4 ANKEF1 ANKRD31 ANKRD37 ANKRD39 ANKS3 ANKS4B ANP32E ANPEP ANTKMT ANXA1 ANXA11 ANXA13 ANXA2 ANXA3 ANXA4 ANXA5 AOC1 AOX1 AP1M2 AP1S1 AP1S3 AP2S1 APCS APEH APLF APOB APOC1 APOM APRT AQP1 AQP11 AQP3 ARF4 ARFGEF3 ARG2 ARHGEF37 ARL16 ARL4D ARL6IP4 ARLN ARPC1A ARPC1B ARPC2 ARPC3 ARPC5 ASAH1 ASGR1 ASGR2 ASNS ASPDH ASRGL1 ASS1 ASTE1 ATAD3B ATF3 ATF4 ATIC ATOX1 ATP1B1 ATP5F1A ATP5F1B ATP5F1C ATP5F1D ATP5F1E ATP5IF1 ATP5MC1 ATP5MC2 ATP5MC3 ATP5ME ATP5MF ATP5MG ATP5MJ ATP5MK ATP5PB ATP5PF ATP5PO ATP6V0B ATP6V0C ATP6V0E1 ATP6V1F AURKAIP1 AXL AZGP1 B2M B3GALNT1 B3GALT4 B4GALNT1 B4GALT2 BACE2 BAG3 BAIAP2 BANF1 BBOX1 BCAM BCAP31 BEX2 BEX3 BHMT BHMT2 BICDL2 BKGD BLVRB BMP4 BNIP1 BNIP3 BNIP3L BOLA3 BRI3 BRINP2 BRK1 BSG BST2 BTF3 BTF3L4 BTG1 C11orf86 C12orf57 C12orf75 C17orf107 C19orf33 C19orf53 C1QBP C1QL1 C1QTNF12 C1R C1orf21 C1orf210 C1orf56 C4orf36 C6 C8orf34 CA12 CA2 CA9 CACNA2D4 CACYBP CALM1 CALM2 CALM3 CALML4 CALR CAMK1 CAMK2G CAMK2N1 CAPG CAPN6 CARD19 CAT CATSPER2 CATSPERT CAV1 CAV2 CAVIN3 CBLC CBLN3 CC2D2A CCBE1 CCDC110 CCDC146 CCDC148 CCDC40 CCDC74B CCDC9 CCL15 CCL28 CCN1 CCND1 CCNI CCPG1 CCR6 CCT2 CCT3 CCT5 CCT6A CD151 CD163L1 CD24 CD320 CD44 CD63 CD68 CD70 CD74 CD79B CD81 CD9 CDC14B CDC45 CDCA2 CDH16 CDH6 CDHR5 CDK11A CDK2AP2 CDKN2A CDT1 CEBPD CEBPG CENPQ CEP57L1 CEP72 CEP85 CERKL CES2 CFAP20DC CFAP221 CFAP36 CFAP90 CFAP97 CFH CFI CFL1 CGREF1 CHCHD10 CHCHD2 CHCHD6 CHD1L CHMP2B CHST13 CHST15 CIDEB CISD1 CISH CITED2 CKB CLDN1 CLDN10 CLDN11 CLDN2 CLDN3 CLDN4 CLDN7 CLEC18A CLEC18C CLEC2B CLGN CLIC1 CLIC4 CLMB CLPB CLPTM1L CLRN3 CLTRN CLU CLUH CMBL CMTM7 CNBP CNDP2 CNN2 CNN3 COA3 COA7 COBL COL4A2 COL9A2 COLEC11 COMMD10 COMMD6 COPS9 COPZ1 COQ2 COQ9 CORO1B COTL1 COX14 COX4I1 COX5A COX5B COX6A1 COX6B1 COX6C COX7A2 COX7A2L COX7B COX7C COX8A COXFA4 COXFA4L2 COXFA4L3 CPE CPN1 CPT1C CPVL CRABP1 CRABP2 CREB3L3 CRELD2 CRIM1 CRIP2 CRIPT CRYAB CRYBG2 CRYL1 CRYM CSRP1 CSRP2 CST3 CSTB CTHRC1 CTSA CTSB CTSD CTSH CTSL CTXN3 CUBN CWC27 CXCL14 CXCL2 CXCL6 CYB5A CYB5D2 CYB5R3 CYB5R4 CYBA CYC1 CYFIP2 CYP27A1 CYP2J2 CYP4A11 CYP4A22 CYP4F3 CYS1 CYSTM1 DAB2 DAD1 DAPK3 DBI DBN1 DBT DCUN1D3 DDAH1 DDC DDIT4 DDT DEFB1 DENND6B DEPP1 DERA DERL3 DGKZ DHRS4L2 DHRS7 DIO1 DIPK1C DLAT DLD DMGDH DNAJB1 DNAJC1 DNPH1 DPEP1 DPH2 DRC11 DST DSTN DTD1 DTX1 DUSP1 DUSP23 DUSP28 DYNLL1 DYNLRB1 DYSF EAF2 EBNA1BP2 ECH1 ECHDC3 ECHS1 ECI1 ECI2 EDC3 EDF1 EEF1A1 EEF1AKMT1 EEF1B2 EEF1D EEF2 EFNA1 EFNA4 EGFR EHD2 EHHADH EIF1 EIF2S2 EIF3E EIF3F EIF3H EIF3I EIF3K EIF3L EIF4A1 EIF4A2 EIF4B EIF4EBP1 EIF4EBP3 EIF5 EIF5A EIF6 ELF3 ELOB ELOC ELOVL7 EMP3 ENDOG ENO1 ENPEP ENPP7 ENTHD1 ENTPD5 EPB41 EPB41L4A EPCAM EPHX1 EPO ERBB3 ERGIC3 ERICH2 ERICH4 ESD ESPN ESRRG ETAA1 ETFB ETFDH ETNK2 F12 F2 F8 FAAH FABP3 FABP5 FABP6 FABP7 FAH FAM107A FAM124A FAM131C FAM151A FAM162A FAM169A FAM216A FAM43A FARSA FAU FBP1 FBXL5 FBXO17 FBXO25 FBXO30 FCGRT FDPS FECH FGA FGB FGG FGGY FHL1 FHL2 FIBP FIS1 FKBP10 FKBP1A FKBP2 FLNA FMO1 FOLR1 FOS FOXA2 FOXP3 FRK FRZB FTCD FTH1 FTL FTSJ1 FUNDC2 FUOM FXR1 FXYD1 FXYD2 FYB1 G0S2 G6PC1 G6PD GABARAP GABRB3 GAL3ST1 GALM GALNT11 GALNT9 GAMT GAPDH GAS6 GATB GATM GBE1 GBP2 GC GCA GCHFR GCM1 GCSH GDF15 GEM GEN1 GFPT1 GFRA1 GGH GGT1 GHITM GINM1 GIPC2 GLIPR1 GLRX GLRX3 GLS GLTPD2 GLYAT GLYATL1 GMCL1 GNAS GNB2 GNG5 GORAB GORASP2 GOT1 GPAA1 GPATCH11 GPD1 GPM6A GPR15LG GPR160 GPT GPX1 GPX3 GPX4 GRHPR GRM8 GSTA1 GSTA2 GSTK1 GSTP1 GSTZ1 GTF2B GTF3A GTF3C6 GUCA2B GUK1 GULP1 GXYLT2 GYPC H1-0 H1-2 H2AZ1 H3-3A H3-3B H4C3 HAAO HACD1 HAGH HAO2 HAVCR1 HAVCR2 HAX1 HCFC1R1 HDDC2 HDIP1 HEBP1 HEBP2 HERPUD1 HGD HIGD1A HILPDA HINT1 HINT2 HINT3 HMGA1 HMGB3 HMGCS2 HMGN2 HMGN3 HMGN4 HMGN5 HMOX1 HNF4A HNRNPA1 HOXC9 HOXD11 HP HPCAL1 HPN HRCT1 HRH2 HSD17B14 HSP90AA1 HSP90AB1 HSPA1A HSPA1B HSPA5 HSPA6 HSPA8 HSPA9 HSPB1 HSPB8 HSPD1 HSPE1 HSPH1 IAH1 ICA1L ICMT IDH1 IER2 IER3 IFI27 IFITM2 IFITM3 IFT80 IGFBP1 IGFBP3 IGFBP4 IGFBP6 IGFBP7 IL17RB IL18R1 IL1R2 IL2RA IL32 IL6 ILF2 IMPA2 IMPDH2 INHA IQCB1 IQGAP2 IRF5 IRF7 IRS1 ISCU ISOC2 ISY1 ITGA3 ITGA6 ITLN1 ITM2B IWS1 JAG2 JTB JUNB JUND KALRN KCNJ5 KCNMA1 KCNN4 KDELR3 KGD4 KHK KIF22 KIF3B KIF6 KLC3 KLF2 KLHDC9 KLHL20 KRCC1 KRI1 KRT10 KRT18 KRT19 KRT7 KRT8 KRTCAP3 KSR1 LACTB2 LAD1 LAIR2 LAMTOR1 LAMTOR2 LAMTOR3 LAMTOR5 LAPTM4A LARP6 LBP LDAF1 LDHA LDHB LEAP2 LEFTY1 LEKR1 LEPR LEPROT LGALS1 LGALS2 LGALS3 LGALS3BP LGALS4 LGI4 LGR6 LMAN2 LRG1 LRP2 LSM4 LTA LTAP1 LTB LTF LY6E LYRM7 MAD1L1 MAL MAL2 MAOA MAP3K7CL MAP7 MAP7D2 MAPK1 MARCKSL1 MCRIP2 MDH2 MDK ME1 MEGF11 METRN METTL26 METTL5 METTL9 MFSD12 MGST1 MGST2 MGST3 MICOS10 MICOS13 MIF MIOX MIX23 MLEC MME MMP1 MNMIP1 MOB1A MOGAT3 MPC1 MPC2 MPND MPV17L MRPL12 MRPL15 MRPL20 MRPL23 MRPL3 MRPL35 MRPL41 MRPL51 MRPS14 MRPS18C MRPS23 MRPS25 MRPS26 MRPS6 MSLN MSRA MSRB1 MT1G MT1M MT1X MT2A MT3 MTAP MTCH2 MTDH MTFR2 MTHFD2 MTO1 MTPAP MTTP MUC1 MUC12 MYC MYDGF MYG1 MYH8 MYL12A MYL12B MYL3 MYL6 MYL9 MYLK MYO1B MYO7B MZT2A MZT2B NACA NAP1L1 NAPRT NAPSA NAT14 NAT8 NAXE NBL1 NCAM1 NCBP2AS2 NCCRP1 NCF4 NDNF NDRG1 NDUFA1 NDUFA11 NDUFA2 NDUFA6 NDUFAB1 NDUFAF2 NDUFB1 NDUFB10 NDUFB2 NDUFB3 NDUFB4 NDUFB5 NDUFB7 NDUFB9 NDUFC1 NDUFS3 NDUFS4 NDUFS5 NDUFS6 NDUFS7 NDUFS8 NDUFV2 NEFL NEGR1 NELL1 NEU1 NFIA NFU1 NGEF NGFR NHERF1 NHLRC1 NHP2 NIBAN1 NIPSNAP2 NIT2 NKD2 NLE1 NMB NME1 NME2 NME4 NMNAT1 NNMT NOC2L NOP10 NOP16 NOP53 NPB NPDC1 NPL NPM1 NPM3 NPR3 NPTX2 NQO1 NQO2 NR0B1 NRN1 NSA2 NTHL1 NTN4 NUDC NUDT14 NUPR1 NXPH4 OBSL1 OCIAD2 OPTN ORAI3 ORC6 OSGEPL1 OST4 OSTC OVGP1 P4HA2 P4HB PA2G4 PABPC1 PAFAH1B3 PAQR4 PARK7 PARVB PBLD PCBD1 PCBP2 PCDHB11 PCK1 PCK2 PCNX2 PCSK1N PCSK6 PCYOX1 PDGFRL PDIA3 PDIA6 PDK4 PDLIM2 PDLIM7 PDPK1 PDSS2 PDZK1 PDZK1IP1 PEAK1 PEBP1 PELO PEMT PEPD PERM1 PERP PEX13 PFDN5 PFN1 PGAM1 PGK1 PGRMC1 PHB1 PHGDH PHLDA1 PHLDA2 PHPT1 PILRA PIPOX PKHD1 PKLR PKM PLA2G12B PLAAT3 PLAAT4 PLCH2 PLCXD2 PLEKHJ1 PLG PLIN2 PLP2 PMEPA1 PMPCB PNRC1 PNRC2 POLDIP2 POLR2D POLR2H POLR2L PON2 POU5F1 PPA2 PPCS PPDPF PPIA PPIB PPIC PPIL6 PPP1R14B PPP1R14D PPP1R16A PPP1R3G PPP1R7 PRADC1 PRAME PRAP1 PRDX1 PRDX2 PRDX4 PRDX5 PRDX6 PRELID1 PRKCZ PROCR PRODH2 PROX1 PRR13 PRR15L PRRT3 PRSS23 PRSS3 PRSS8 PSAT1 PSMA7 PSMB1 PSMB6 PSMB9 PSMD2 PSMD4 PSMD7 PSME1 PSORS1C1 PTER PTGER2 PTGER3 PTGES3 PTGR1 PTGS1 PTH1R PTHLH PTK6 PTN PTPMT1 PTRH2 PXMP2 PYCR2 PYGL PYROXD1 QPRT RAB11FIP3 RAB17 RAB33A RAB4A RABGAP1L RABGGTB RAC1 RACK1 RAD23A RADX RALYL RAN RANBP1 RARRES2 RASSF7 RBCK1 RBKS RBM3 RBM43 RBM47 RBMX RBP4 RBP5 RCAN1 RCC1 RCOR2 RDH12 REG1A RETREG1 REXO2 RGS14 RGS9 RHCE RHOA RHOB RHOD RIDA RIOK2 RNASEH1 RNASET2 RND3 RNF181 RNF187 RNF217 RNF7 RORC RPL10 RPL10A RPL11 RPL12 RPL13 RPL13A RPL14 RPL15 RPL17 RPL18 RPL18A RPL19 RPL21 RPL22 RPL23 RPL23A RPL24 RPL26 RPL27 RPL27A RPL28 RPL29 RPL3 RPL30 RPL31 RPL32 RPL34 RPL35 RPL35A RPL36 RPL36A RPL37 RPL37A RPL39 RPL4 RPL41 RPL5 RPL6 RPL7 RPL7A RPL8 RPL9 RPLP0 RPLP1 RPLP2 RPN2 RPS10 RPS11 RPS12 RPS13 RPS14 RPS15 RPS15A RPS16 RPS17 RPS18 RPS19 RPS2 RPS20 RPS21 RPS23 RPS24 RPS25 RPS26 RPS27 RPS27A RPS27L RPS28 RPS29 RPS3 RPS3A RPS4X RPS4Y1 RPS5 RPS6 RPS7 RPS8 RPS9 RPSA RRP9 RSU1 RTN4 RTRAF RUVBL2 S100A1 S100A10 S100A11 S100A13 S100A16 S100A3 S100A6 SAA1 SAA2 SAP18 SARAF SAT2 SCCPDH SCLY SCO1 SCP2 SCPEP1 SDF2L1 SDHC SEC11C SEC61B SEC61G SELENOM SELENOP SEMA4A SEMA5B SEPHS1 SERF2 SERINC2 SERP1 SERPINA1 SERPINA6 SERPIND1 SERPINE2 SERPINF2 SERPING1 SERTAD1 SF3B6 SFXN4 SH3BGRL3 SH3BP2 SH3RF2 SH3YL1 SHISA9 SHMT2 SKAP1 SKP1 SLC10A5 SLC13A1 SLC15A2 SLC16A10 SLC16A12 SLC16A3 SLC16A4 SLC16A9 SLC17A3 SLC22A11 SLC22A12 SLC22A2 SLC22A4 SLC22A5 SLC22A6 SLC22A7 SLC23A3 SLC25A11 SLC25A12 SLC25A3 SLC25A4 SLC25A5 SLC25A6 SLC27A2 SLC28A1 SLC2A2 SLC2A5 SLC34A1 SLC34A2 SLC35B1 SLC35B3 SLC37A4 SLC38A1 SLC39A5 SLC3A1 SLC3A2 SLC40A1 SLC44A4 SLC49A4 SLC51A SLC5A1 SLC5A10 SLC5A12 SLC67A1 SLC6A12 SLC6A13 SLC6A18 SLC6A19 SLC7A2 SLC7A7 SLC7A9 SLCO4C1 SLFN5 SLIRP SLPI SLX9 SMCO4 SMIM10 SMIM24 SMIM32 SMLR1 SMOC2 SMPDL3A SMS SMYD3 SNRPD2 SNRPE SNRPG SNX3 SOCS3 SOD1 SOD2 SOD3 SORD SP140L SPACA9 SPAG17 SPARC SPATS2L SPCS2 SPINK1 SPINK2 SPINT2 SPNS2 SPP1 SPR SQSTM1 SRGAP1 SRM SRP14 SRP9 SSB SSR2 SSR4 SST ST13 ST6GALNAC4 STK11IP STK25 STRIP1 SUB1 SUCLG1 SUMO2 SUSD2 SYCE1L SYNCRIP SYNGR2 SYS1 SYT6 TACC3 TACSTD2 TAGLN2 TALDO1 TARS1 TBCA TBCD TCEA1 TCEA3 TCEAL3 TCN2 TDP2 TECR TESC TEX11 TF TFEC TFF3 TFPI2 TFRC TGFBI THRB THY1 TIMM13 TIMM8B TIMP1 TINAG TINAGL1 TK1 TKFC TKT TLCD3A TM4SF1 TM4SF18 TM4SF5 TM6SF2 TMBIM6 TMCO6 TMED2 TMEM130 TMEM139 TMEM141 TMEM147 TMEM14B TMEM14C TMEM171 TMEM174 TMEM176A TMEM176B TMEM177 TMEM200A TMEM203 TMEM205 TMEM222 TMEM256 TMEM37 TMEM41A TMEM59 TMEM82 TMEM92 TMEM98 TMSB10 TMSB4X TNFAIP6 TNFRSF12A TNFRSF14 TNFRSF18 TNFRSF21 TNFRSF4 TNFSF10 TNNT1 TOMM20 TOMM40 TOMM7 TP53I3 TPD52L1 TPI1 TPM1 TPM3 TPM4 TPRN TPSG1 TPST2 TPT1 TRABD2B TRADD TRAM1 TRAP1 TRAPPC2L TRIB3 TRIM11 TRIM47 TRIM54 TRIM6 TSC22D1 TSC22D4 TSEN15 TSKU TSLP TSPAN1 TSPAN8 TSPO TST TSTD1 TTC4 TTLL12 TTR TUBA1A TUBA1B TUBA1C TUBB TUBB2A TUBB4B TUFM TWF1 TXN TXNDC17 TXNDC9 TXNRD1 UBA52 UBB UBC UBE2L6 UBR4 UGDH UGT2A3 UGT2B7 UGT3A1 UNC93A UQCC3 UQCR10 UQCR11 UQCRB UQCRFS1 UQCRH UQCRQ USH1C USO1 UTP11 UVSSA UXT VAMP8 VCAN VDAC1 VDAC2 VEGFB VEPH1 VIL1 VIM VKORC1 VNN2 VPS26C VWA1 WDR1 WDR43 WDR54 WDR5B WDR77 WFDC2 WHR1 WLS WNK2 WNT10A WWC1 XKR6 XPNPEP2 XPOT XRCC4 YBX1 YIF1A YIF1B YWHAB YWHAQ ZBTB32 ZC3H14 ZFAND2A ZFP36 ZKSCAN4 ZNF124 ZNF227 ZNF358 ZNF620 ZNF668 ZNF706 ZNF883 ZNG1F ZP1
